Paper: PMC3747449
Source: Rummagene, which extracts columns of genes from supplementary tables. Genes are given as human symbols even where the study used another organism, and not in the table's order.

Column: fimmu-04-00242.nxml--Gene
Caption: forms and common milder forms. A selection of such diseases is shown in Table **2**  Examples of genes causing rare severe recessive diseases and confering susceptibility to common or related forms of the same diseasePINK1ATP13A2GBAMEFVABCA1
Genes (5): ATP13A2 GBA1 MEFV PINK1 ABCA1
